Paper: PMC10702803
Gene lists read by software from the paper's tables and supplementary files (Rummagene). Names were converted to human gene symbols, whatever the organism studied; row order is not kept.

Column: EMBR-24-e57972-s011.xlsx-Mitocarta_mul1_removed-EnsemblGeneID_mapping_version_20200130
Caption: mice, consistent with compensation to limit toxicity from elevated bile acids (Fig 3C, Dataset **EV1**)  Dataset EV1  Click here for additional data file
Genes (1003): AADAT AARS2 AASS ABAT ABCA9 ABCB10 ABCB6 ABCB7 ABCB8 ABCD1 ABCD2 ABCD3 ABHD10 ABHD11 ACAA1 ACAA2 ACACB ACAD10 ACAD11 ACAD8 ACAD9 ACADL ACADM ACADS ACADSB ACADVL ACAT1 ACCS ACLY ACO2 ACOT11 ACOT13 ACOT2 ACOT7 ACOT9 ACP6 ACSF2 ACSF3 ACSL1 ACSM1 ACSM2A ACSM3 ACSM5 ACSS1 ACSS3 ADCK1 ADCK2 ADHFE1 AFG1L AFG3L2 AGMAT AGPAT4 AGXT AGXT2 AHCYL1 AIFM1 AIFM2 AIFM3 AK2 AK3 AK4 AKAP1 AKAP10 AKR1B10 AKR7A2 ALAS1 ALAS2 ALDH18A1 ALDH1B1 ALDH1L1 ALDH1L2 ALDH2 ALDH3A2 ALDH4A1 ALDH5A1 ALDH6A1 ALDH7A1 ALDH9A1 ALKBH1 ALKBH7 AMACR AMT ANGEL2 ANTKMT APEX1 APOO APOOL ARF5 ARG2 ARL2 ARMCX1 ARMCX2 ARMCX3 ARMCX6 ATAD3A ATP5F1A ATP5F1B ATP5F1C ATP5F1D ATP5F1E ATP5MC1 ATP5MC2 ATP5MC3 ATP5ME ATP5MF ATP5MG ATP5MJ ATP5MK ATP5PB ATP5PD ATP5PF ATP5PO ATPAF1 ATPAF2 ATPSCKMT AUH AURKAIP1 BAD BAK1 BAX BBC3 BCAT2 BCKDHA BCKDHB BCKDK BCL2 BCL2A1 BCL2L1 BCL2L11 BCL2L13 BCL2L2 BCO2 BCS1L BID BIK BLOC1S1 BNIP3 BNIP3L BOK BOLA1 BOLA3 BPHL C15orf61 C1QBP C2orf69 C5orf63 C8orf82 CA5A CA5B CARS2 CASP3 CASP8 CASP9 CAT CBR3 CBR4 CCDC127 CCDC51 CCDC90B CDK5RAP1 CEP89 CHCHD1 CHCHD2 CHCHD3 CHCHD4 CHCHD5 CHCHD6 CHCHD7 CHDH CHPT1 CISD1 CLPB CLPP CLPX CLYBL CMC1 CMC2 CMPK2 COA3 COA4 COA5 COA6 COA7 COA8 COASY COMT COMTD1 COQ10A COQ10B COQ2 COQ3 COQ4 COQ5 COQ6 COQ7 COQ8A COQ8B COQ9 COX10 COX11 COX14 COX15 COX16 COX17 COX18 COX19 COX20 COX4I1 COX5A COX5B COX6A1 COX6B1 COX6B2 COX6C COX7A1 COX7A2 COX7A2L COX7B COX7C COX8A COXFA4 CPOX CPS1 CPT1A CPT1C CPT2 CRAT CRLS1 CROT CRY1 CRYZ CS CYB5B CYB5R3 CYC1 CYCS CYP27A1 D2HGDH DAP3 DARS2 DBI DBT DCAKD DCXR DDX28 DECR1 DELE1 DGLUCY DGUOK DHODH DHRS7B DHTKD1 DHX30 DIABLO DLAT DLD DLST DMAC1 DMAC2 DMAC2L DMGDH DMPK DNA2 DNAJC11 DNAJC15 DNAJC19 DNAJC30 DNAJC4 DNLZ DNM1L DTYMK DUS2 DUT EARS2 ECHDC1 ECHDC2 ECHDC3 ECHS1 ECI1 ECI2 ECSIT EFHD1 EHHADH ELAC2 ENDOG EPHX2 ERAL1 ETFA ETFB ETFBKMT ETFDH ETFRF1 ETHE1 EXD2 EXOG FABP1 FAHD1 FAHD2A FAM162A FAM185A FARS2 FASN FASTK FASTKD1 FASTKD2 FASTKD3 FASTKD4 FASTKD5 FBXL4 FDPS FDX1 FDX2 FDXR FECH FH FHIT FIS1 FKBP10 FKBP8 FLAD1 FMC1 FOXRED1 FPGS FTH1 FUNDC1 FUNDC2 FXN GADD45GIP1 GARS1 GATB GATC GATD3 GATM GCAT GCDH GCSH GFER GFM1 GFM2 GHITM GLDC GLOD4 GLRX2 GLRX5 GLS GLS2 GLUD1 GLYAT GLYCTK GOLPH3 GOT2 GPAM GPAT2 GPD2 GPT2 GPX1 GPX4 GRHPR GRPEL1 GRPEL2 GRSF1 GSR GSTK1 GSTZ1 GTPBP10 GTPBP3 GTPBP6 GUF1 GUK1 HADH HADHA HADHB HAGH HAO2 HARS2 HCCS HDHD3 HDHD5 HEBP1 HEMK1 HIBADH HIBCH HIGD1A HIGD2A HINT1 HINT2 HINT3 HMGCL HMGCS2 HOGA1 HPDL HSCB HSD17B10 HSD17B4 HSDL1 HSDL2 HSPA9 HSPD1 HSPE1 HTATIP2 HTRA2 IARS2 IBA57 IDE IDH2 IDH3A IDH3B IDH3G IDI1 IMMP1L IMMP2L IMMT ISCA1 ISCA2 ISCU ISOC2 IVD KARS1 KMO KYAT3 L2HGDH LACTB LACTB2 LAP3 LARS2 LDHAL6B LDHB LDHD LETM1 LETM2 LETMD1 LIAS LIG3 LIPT1 LIPT2 LONP1 LRPPRC LYPLA1 LYPLAL1 LYRM1 LYRM2 LYRM4 LYRM7 LYRM9 MACROD1 MAIP1 MALSU1 MAOA MAOB MARCHF5 MARS2 MAVS MCAT MCCC1 MCEE MCL1 MCRIP2 MCU MCUR1 MDH2 ME2 MECR METAP1D METTL15 METTL17 METTL4 METTL5 METTL8 MFF MFN1 MFN2 MGME1 MGST1 MGST3 MICOS10 MICOS13 MICU1 MICU2 MICU3 MIEF1 MIGA1 MIGA2 MIMS1 MIMS2 MIPEP MISO1 MIX23 MLYCD MMAA MMAB MMADHC MMUT MOCS1 MPC1 MPC2 MPST MPV17 MPV17L2 MRM2 MRM3 MRPL1 MRPL10 MRPL11 MRPL12 MRPL13 MRPL14 MRPL15 MRPL16 MRPL17 MRPL18 MRPL19 MRPL2 MRPL20 MRPL21 MRPL22 MRPL24 MRPL27 MRPL28 MRPL3 MRPL30 MRPL32 MRPL33 MRPL34 MRPL35 MRPL36 MRPL37 MRPL38 MRPL39 MRPL4 MRPL40 MRPL41 MRPL42 MRPL43 MRPL44 MRPL46 MRPL47 MRPL48 MRPL49 MRPL50 MRPL51 MRPL52 MRPL53 MRPL54 MRPL55 MRPL57 MRPL58 MRPL9 MRPS10 MRPS11 MRPS14 MRPS15 MRPS16 MRPS17 MRPS18A MRPS18C MRPS2 MRPS21 MRPS22 MRPS23 MRPS24 MRPS25 MRPS26 MRPS27 MRPS28 MRPS30 MRPS31 MRPS33 MRPS34 MRPS35 MRPS5 MRPS6 MRPS7 MRPS9 MRRF MRS2 MSRB2 MSRB3 MTARC1 MTARC2 MTCH1 MTERF1 MTERF2 MTERF3 MTERF4 MTFMT MTFP1 MTFR1 MTFR1L MTFR2 MTG1 MTG2 MTHFD1L MTHFD2 MTHFD2L MTHFS MTIF2 MTIF3 MTO1 MTPAP MTRES1 MTRF1 MTRF1L MTRFR MTX1 MTX2 MTX3 MUTYH MYG1 NADK2 NAGS NARS2 NAXD NAXE NBR1 NDUFA1 NDUFA10 NDUFA11 NDUFA12 NDUFA13 NDUFA2 NDUFA5 NDUFA7 NDUFA8 NDUFA9 NDUFAB1 NDUFAF1 NDUFAF2 NDUFAF3 NDUFAF4 NDUFAF5 NDUFAF6 NDUFAF7 NDUFAF8 NDUFB10 NDUFB11 NDUFB2 NDUFB3 NDUFB4 NDUFB5 NDUFB6 NDUFB7 NDUFB8 NDUFB9 NDUFC1 NDUFC2 NDUFS2 NDUFS4 NDUFS5 NDUFS6 NDUFS7 NDUFS8 NDUFV1 NDUFV2 NDUFV3 NFS1 NFU1 NGRN NIF3L1 NIPSNAP1 NIPSNAP2 NIPSNAP3B NIT1 NIT2 NLN NLRX1 NME3 NME4 NME6 NMNAT3 NNT NOA1 NOCT NRDC NSUN2 NSUN3 NSUN4 NT5DC2 NT5DC3 NT5M NTHL1 NUBPL NUDT13 NUDT19 NUDT2 NUDT5 NUDT6 NUDT8 NUDT9 OAT OCIAD1 OCIAD2 OGDH OGG1 OMA1 OPA1 OPA3 OSBPL1A OSGEPL1 OTC OXA1L OXCT1 OXLD1 OXNAD1 OXR1 OXSM PAICS PANK2 PARK7 PARS2 PC PCBD2 PCCA PCCB PDE12 PDE2A PDF PDHA1 PDHB PDHX PDK1 PDK2 PDK3 PDK4 PDP1 PDP2 PDPR PDSS1 PDSS2 PET100 PEX11B PGAM5 PGS1 PHB1 PHB2 PHYH PICK1 PIF1 PIGBOS1 PINK1 PISD PITRM1 PLD6 PLGRKT PLPBP PMAIP1 PMPCA PMPCB PNKD PNPLA8 PNPO PNPT1 POLB POLDIP2 POLG POLG2 POLQ POLRMT PPA2 PPIF PPM1K PPOX PPTC7 PRDX2 PRDX3 PRDX4 PRDX5 PRDX6 PRELID1 PRELID2 PRELID3B PREPL PRIMPOL PRKN PRODH PRODH2 PRORP PRXL2A PTCD1 PTCD2 PTCD3 PTGES2 PTGR3 PTRH1 PTRH2 PUS1 PUSL1 PXMP2 PXMP4 PYCR2 PYURF QDPR QRSL1 QTRT1 RAB24 RAB5IF RARS2 RBFA RCC1L RDH14 RECQL4 REXO2 RFK RHOT1 RHOT2 RIDA RMDN1 RMDN3 RMND1 RNASEH1 ROMO1 RPIA RPUSD3 RPUSD4 RSAD1 RTN4IP1 SAMM50 SARDH SCO1 SCO2 SCP2 SDHA SDHAF1 SDHAF2 SDHAF3 SDHAF4 SDHB SDHC SDHD SDR39U1 SDSL SELENOO SEPTIN4 SERAC1 SERHL2 SFXN1 SFXN2 SFXN3 SFXN4 SFXN5 SHMT2 SIRT3 SIRT4 SIRT5 SLC25A1 SLC25A10 SLC25A11 SLC25A12 SLC25A13 SLC25A14 SLC25A15 SLC25A16 SLC25A19 SLC25A20 SLC25A21 SLC25A22 SLC25A23 SLC25A25 SLC25A27 SLC25A28 SLC25A29 SLC25A3 SLC25A30 SLC25A32 SLC25A33 SLC25A34 SLC25A35 SLC25A36 SLC25A37 SLC25A38 SLC25A39 SLC25A4 SLC25A40 SLC25A42 SLC25A44 SLC25A45 SLC25A46 SLC25A47 SLC25A48 SLC25A5 SLC25A51 SLC25A53 SLC30A9 SLC8B1 SLIRP SMIM20 SMIM8 SNAP29 SND1 SOD1 SPG7 SPHK2 SPIRE1 SPR SPRYD4 SPTLC2 SQOR STAR STARD7 STOM STOML2 STX17 STYXL1 SUCLA2 SUCLG1 SUCLG2 SUGCT SUOX SUPV3L1 SYNJ2BP TACO1 TAFAZZIN TARS2 TCAIM TDRKH TEFM TFAM TFB1M TFB2M THEM4 THG1L THNSL1 TIMCC TIMM10 TIMM10B TIMM13 TIMM17A TIMM17B TIMM21 TIMM23 TIMM29 TIMM44 TIMM50 TIMM8A TIMM8B TIMM9 TIMMDC1 TK2 TMEM11 TMEM126A TMEM126B TMEM143 TMEM177 TMEM186 TMEM205 TMEM65 TMEM70 TOMM20 TOMM22 TOMM34 TOMM40 TOMM40L TOMM5 TOMM6 TOMM7 TOMM70 TOP1MT TRAP1 TRIAP1 TRIT1 TRMT1 TRMT10C TRMT2B TRMT5 TRMU TRNT1 TRUB2 TSFM TSPO TST TSTD1 TSTD3P TTC19 TUFM TWNK TXN2 TXNRD1 TXNRD2 UCP2 UNG UQCC1 UQCC2 UQCC3 UQCC4 UQCR10 UQCR11 UQCRB UQCRC1 UQCRC2 UQCRFS1 UQCRH UQCRQ USP30 VDAC1 VDAC2 VDAC3 VPS13D VWA8 WARS2 XPNPEP3 YARS2 YBEY YME1L1 YRDC

Column: EMBR-24-e57972-s011.xlsx-Mitocarta_mul1_removed-Symbol_human
Caption: mice, consistent with compensation to limit toxicity from elevated bile acids (Fig 3C, Dataset **EV1**)  Dataset EV1  Click here for additional data file
Genes (1069): AADAT AARS2 AASS ABAT ABCA9 ABCB10 ABCB6 ABCB7 ABCB8 ABCD1 ABCD2 ABCD3 ABHD10 ABHD11 ACAA1 ACAA2 ACACA ACACB ACAD10 ACAD11 ACAD8 ACAD9 ACADL ACADM ACADS ACADSB ACADVL ACAT1 ACCS ACLY ACO2 ACOT11 ACOT13 ACOT2 ACOT7 ACOT9 ACP6 ACSF2 ACSF3 ACSL1 ACSM1 ACSM2A ACSM3 ACSM5 ACSS1 ACSS3 ADCK1 ADCK2 ADCK5 ADHFE1 AFG1L AFG3L2 AGK AGMAT AGPAT4 AGPAT5 AGXT AGXT2 AHCYL1 AIFM1 AIFM2 AIFM3 AK2 AK3 AK4 AKAP1 AKAP10 AKR1B10 AKR7A2 ALAS1 ALAS2 ALDH18A1 ALDH1B1 ALDH1L1 ALDH1L2 ALDH2 ALDH3A2 ALDH4A1 ALDH5A1 ALDH6A1 ALDH7A1 ALDH9A1 ALKBH1 ALKBH7 AMACR AMT ANGEL2 ANTKMT APEX1 APOO APOOL ARF5 ARG2 ARL2 ARMC10 ARMCX1 ARMCX2 ARMCX3 ARMCX6 ATAD1 ATAD3A ATP23 ATP5F1A ATP5F1B ATP5F1C ATP5F1D ATP5F1E ATP5IF1 ATP5MC1 ATP5MC2 ATP5MC3 ATP5ME ATP5MF ATP5MG ATP5MJ ATP5MK ATP5PB ATP5PD ATP5PF ATP5PO ATPAF1 ATPAF2 ATPSCKMT AUH AURKAIP1 BAD BAK1 BAX BBC3 BCAT2 BCKDHA BCKDHB BCKDK BCL2 BCL2A1 BCL2L1 BCL2L11 BCL2L13 BCL2L2 BCO2 BCS1L BDH1 BID BIK BLOC1S1 BNIP3 BNIP3L BOK BOLA1 BOLA3 BPHL C15orf61 C1QBP C2orf69 C5orf63 C6orf136 C8orf82 CA5A CA5B CARS2 CASP3 CASP8 CASP9 CAT CBR3 CBR4 CCDC127 CCDC51 CCDC90B CDK5RAP1 CEP89 CHCHD1 CHCHD10 CHCHD2 CHCHD3 CHCHD4 CHCHD5 CHCHD6 CHCHD7 CHDH CHPT1 CISD1 CISD3 CLPB CLPP CLPX CLYBL CMC1 CMC2 CMPK2 COA3 COA4 COA5 COA6 COA7 COA8 COASY COMT COMTD1 COQ10A COQ10B COQ2 COQ3 COQ4 COQ5 COQ6 COQ7 COQ8A COQ8B COQ9 COX10 COX11 COX14 COX15 COX16 COX17 COX18 COX19 COX20 COX4I1 COX5A COX5B COX6A1 COX6B1 COX6B2 COX6C COX7A1 COX7A2 COX7A2L COX7B COX7C COX8A COXFA4 CPOX CPS1 CPT1A CPT1C CPT2 CRAT CRLS1 CROT CRY1 CRYZ CS CYB5B CYB5R3 CYC1 CYCS CYP27A1 D2HGDH DAP3 DARS2 DBI DBT DCAKD DCXR DDX28 DECR1 DELE1 DGLUCY DGUOK DHODH DHRS1 DHRS4 DHRS7B DHTKD1 DHX30 DIABLO DLAT DLD DLST DMAC1 DMAC2 DMAC2L DMGDH DMPK DNA2 DNAJA3 DNAJC11 DNAJC15 DNAJC19 DNAJC28 DNAJC30 DNAJC4 DNLZ DNM1L DTYMK DUS2 DUT EARS2 ECH1 ECHDC1 ECHDC2 ECHDC3 ECHS1 ECI1 ECI2 ECSIT EFHD1 EHHADH ELAC2 ENDOG EPHX2 ERAL1 ETFA ETFB ETFBKMT ETFDH ETFRF1 ETHE1 EXD2 EXOG FABP1 FAHD1 FAHD2A FAM162A FAM185A FARS2 FASN FASTK FASTKD1 FASTKD2 FASTKD3 FASTKD4 FASTKD5 FBXL4 FDPS FDX1 FDX2 FDXR FECH FH FHIT FIS1 FKBP10 FKBP8 FLAD1 FMC1 FOXRED1 FPGS FTH1 FUNDC1 FUNDC2 FXN GADD45GIP1 GARS1 GATB GATC GATD3 GATM GCAT GCDH GCSH GFER GFM1 GFM2 GHITM GLDC GLOD4 GLRX2 GLRX5 GLS GLS2 GLUD1 GLYAT GLYCTK GOLPH3 GOT2 GPAM GPAT2 GPD2 GPT2 GPX1 GPX4 GRHPR GRPEL1 GRPEL2 GRSF1 GSR GSTK1 GSTZ1 GTPBP10 GTPBP3 GTPBP6 GUF1 GUK1 HADH HADHA HADHB HAGH HAO2 HARS2 HCCS HDHD3 HDHD5 HEBP1 HEMK1 HIBADH HIBCH HIGD1A HIGD2A HINT1 HINT2 HINT3 HMGCL HMGCS2 HOGA1 HPDL HSCB HSD17B10 HSD17B4 HSD17B8 HSDL1 HSDL2 HSPA9 HSPD1 HSPE1 HTATIP2 HTRA2 IARS2 IBA57 IDE IDH2 IDH3A IDH3B IDH3G IDI1 IFI27 IMMP1L IMMP2L IMMT ISCA1 ISCA2 ISCU ISOC2 IVD KARS1 KGD4 KMO KYAT3 L2HGDH LACTB LACTB2 LAP3 LARS2 LDHAL6B LDHB LDHD LETM1 LETM2 LETMD1 LIAS LIG3 LIPT1 LIPT2 LONP1 LRPPRC LYPLA1 LYPLAL1 LYRM1 LYRM2 LYRM4 LYRM7 LYRM9 MACROD1 MAIP1 MALSU1 MAOA MAOB MARCHF5 MARS2 MAVS MCAT MCCC1 MCCC2 MCEE MCL1 MCRIP2 MCU MCUR1 MDH2 ME2 MECR METAP1D METTL15 METTL17 METTL4 METTL5 METTL8 MFF MFN1 MFN2 MGME1 MGST1 MGST3 MICOS10 MICOS13 MICU1 MICU2 MICU3 MIEF1 MIEF2 MIGA1 MIGA2 MIMS1 MIMS2 MIPEP MISO1 MIX23 MLYCD MMAA MMAB MMADHC MMUT MOCS1 MPC1 MPC2 MPST MPV17 MPV17L MPV17L2 MRM1 MRM2 MRM3 MRPL1 MRPL10 MRPL11 MRPL12 MRPL13 MRPL14 MRPL15 MRPL16 MRPL17 MRPL18 MRPL19 MRPL2 MRPL20 MRPL21 MRPL22 MRPL23 MRPL24 MRPL27 MRPL28 MRPL3 MRPL30 MRPL32 MRPL33 MRPL34 MRPL35 MRPL36 MRPL37 MRPL38 MRPL39 MRPL4 MRPL40 MRPL41 MRPL42 MRPL43 MRPL44 MRPL45 MRPL46 MRPL47 MRPL48 MRPL49 MRPL50 MRPL51 MRPL52 MRPL53 MRPL54 MRPL55 MRPL57 MRPL58 MRPL9 MRPS10 MRPS11 MRPS12 MRPS14 MRPS15 MRPS16 MRPS17 MRPS18A MRPS18B MRPS18C MRPS2 MRPS21 MRPS22 MRPS23 MRPS24 MRPS25 MRPS26 MRPS27 MRPS28 MRPS30 MRPS31 MRPS33 MRPS34 MRPS35 MRPS5 MRPS6 MRPS7 MRPS9 MRRF MRS2 MSRA MSRB2 MSRB3 MT-ATP6 MT-ATP8 MT-CO1 MT-CO2 MT-CO3 MT-CYB MT-ND1 MT-ND2 MT-ND3 MT-ND4 MT-ND4L MT-ND5 MT-ND6 MTARC1 MTARC2 MTCH1 MTCH2 MTERF1 MTERF2 MTERF3 MTERF4 MTFMT MTFP1 MTFR1 MTFR1L MTFR2 MTG1 MTG2 MTHFD1L MTHFD2 MTHFD2L MTHFS MTIF2 MTIF3 MTO1 MTPAP MTRES1 MTRF1 MTRF1L MTRFR MTX1 MTX2 MTX3 MUTYH MYG1 MYO19 NADK2 NAGS NARS2 NAXD NAXE NBR1 NDUFA1 NDUFA10 NDUFA11 NDUFA12 NDUFA13 NDUFA2 NDUFA3 NDUFA5 NDUFA6 NDUFA7 NDUFA8 NDUFA9 NDUFAB1 NDUFAF1 NDUFAF2 NDUFAF3 NDUFAF4 NDUFAF5 NDUFAF6 NDUFAF7 NDUFAF8 NDUFB10 NDUFB11 NDUFB2 NDUFB3 NDUFB4 NDUFB5 NDUFB6 NDUFB7 NDUFB8 NDUFB9 NDUFC1 NDUFC2 NDUFS1 NDUFS2 NDUFS3 NDUFS4 NDUFS5 NDUFS6 NDUFS7 NDUFS8 NDUFV1 NDUFV2 NDUFV3 NFS1 NFU1 NGRN NIF3L1 NIPSNAP1 NIPSNAP2 NIPSNAP3B NIT1 NIT2 NLN NLRX1 NME3 NME4 NME6 NMNAT3 NNT NOA1 NOCT NRDC NSUN2 NSUN3 NSUN4 NT5DC2 NT5DC3 NT5M NTHL1 NUBPL NUDT13 NUDT19 NUDT2 NUDT5 NUDT6 NUDT8 NUDT9 OAT OCIAD1 OCIAD2 OGDH OGG1 OMA1 OPA1 OPA3 OSBPL1A OSGEPL1 OTC OXA1L OXCT1 OXLD1 OXNAD1 OXR1 OXSM PAICS PAM16 PANK2 PARK7 PARL PARS2 PC PCBD2 PCCA PCCB PCK2 PDE12 PDE2A PDF PDHA1 PDHB PDHX PDK1 PDK2 PDK3 PDK4 PDP1 PDP2 PDPR PDSS1 PDSS2 PET100 PEX11B PGAM5 PGS1 PHB1 PHB2 PHYH PICK1 PIF1 PIGBOS1 PINK1 PISD PITRM1 PLD6 PLGRKT PLPBP PLSCR3 PMAIP1 PMPCA PMPCB PNKD PNPLA8 PNPO PNPT1 POLB POLDIP2 POLG POLG2 POLQ POLRMT PPA2 PPIF PPM1K PPOX PPTC7 PRDX2 PRDX3 PRDX4 PRDX5 PRDX6 PRELID1 PRELID2 PRELID3B PREPL PRIMPOL PRKACA PRKN PRODH PRODH2 PRORP PRXL2A PTCD1 PTCD2 PTCD3 PTGES2 PTGR3 PTPMT1 PTRH1 PTRH2 PUS1 PUSL1 PXMP2 PXMP4 PYCR2 PYURF QDPR QRSL1 QTRT1 RAB24 RAB5IF RARS2 RBFA RCC1L RDH13 RDH14 RECQL4 REXO2 RFK RHOT1 RHOT2 RIDA RMDN1 RMDN3 RMND1 RNASEH1 ROMO1 RPIA RPUSD3 RPUSD4 RSAD1 RTN4IP1 SAMM50 SARDH SARS2 SCO1 SCO2 SCP2 SDHA SDHAF1 SDHAF2 SDHAF3 SDHAF4 SDHB SDHC SDHD SDR39U1 SDSL SELENOO SEPTIN4 SERAC1 SERHL2 SFXN1 SFXN2 SFXN3 SFXN4 SFXN5 SHMT2 SIRT3 SIRT4 SIRT5 SLC25A1 SLC25A10 SLC25A11 SLC25A12 SLC25A13 SLC25A14 SLC25A15 SLC25A16 SLC25A19 SLC25A20 SLC25A21 SLC25A22 SLC25A23 SLC25A24 SLC25A25 SLC25A26 SLC25A27 SLC25A28 SLC25A29 SLC25A3 SLC25A30 SLC25A32 SLC25A33 SLC25A34 SLC25A35 SLC25A36 SLC25A37 SLC25A38 SLC25A39 SLC25A4 SLC25A40 SLC25A42 SLC25A44 SLC25A45 SLC25A46 SLC25A47 SLC25A48 SLC25A5 SLC25A51 SLC25A53 SLC30A9 SLC8B1 SLIRP SMDT1 SMIM20 SMIM8 SNAP29 SND1 SOD1 SOD2 SPG7 SPHK2 SPIRE1 SPR SPRYD4 SPTLC2 SQOR SSBP1 STAR STARD7 STOM STOML2 STX17 STYXL1 SUCLA2 SUCLG1 SUCLG2 SUGCT SUOX SUPV3L1 SURF1 SYNJ2BP TACO1 TAMM41 TARS2 TCAIM TDRKH TEFM TFAM TFB1M TFB2M THEM4 THG1L THNSL1 TIMCC TIMM10 TIMM10B TIMM13 TIMM17A TIMM17B TIMM21 TIMM22 TIMM23 TIMM29 TIMM44 TIMM50 TIMM8A TIMM8B TIMM9 TIMMDC1 TK2 TMEM11 TMEM126A TMEM126B TMEM143 TMEM14C TMEM177 TMEM186 TMEM205 TMEM65 TMEM70 TOMM20 TOMM22 TOMM34 TOMM40 TOMM40L TOMM5 TOMM6 TOMM7 TOMM70 TOP1MT TOP3A TRAP1 TRIAP1 TRIT1 TRMT1 TRMT10C TRMT2B TRMT5 TRMU TRNT1 TRUB2 TSFM TSPO TST TSTD1 TSTD3P TTC19 TUFM TWNK TXN2 TXNRD1 TXNRD2 UCP2 UNG UQCC1 UQCC2 UQCC3 UQCC4 UQCR10 UQCR11 UQCRB UQCRC1 UQCRC2 UQCRFS1 UQCRH UQCRQ USP30 VARS2 VDAC1 VDAC2 VDAC3 VPS13D VWA8 WARS2 XPNPEP3 YARS2 YBEY YME1L1 YRDC

Column: EMBR-24-e57972-s011.xlsx-PeroxisomeDB-human_ensemble_id; EMBR-24-e57972-s011.xlsx-PeroxisomeDB-human_gene
Caption: mice, consistent with compensation to limit toxicity from elevated bile acids (Fig 3C, Dataset **EV1**)  Dataset EV1  Click here for additional data file
Genes (87): ABCD1 ABCD2 ABCD3 ABCD4 ACAA1 ACAD11 ACBD5 ACOT1 ACOT2 ACOT4 ACOT8 ACOX1 ACOX2 ACOX3 ACSF3 ACSL1 ACSL3 ACSL4 ACSL5 AGPS AGXT ALDH3A2 AMACR CAT CRAT CROT DDO DHRS4 DNAJC10 DNM1L ECI2 EHHADH EPHX2 FAR1 FAR2 FIS1 FNDC5 GNPAT GSTK1 HACL1 HAO1 HAO2 HMGCL HSD17B4 IDE IDH1 IDI1 LONP2 MLYCD MPV17 MTARC2 MVK NUDT12 NUDT7 PAOX PECR PEX1 PEX10 PEX11A PEX11B PEX11G PEX12 PEX13 PEX14 PEX16 PEX19 PEX2 PEX26 PEX3 PEX6 PEX7 PHYH PIPOX PMVK PRDX1 PRDX5 PTGR3 PXMP2 PXMP4 RHOC SCP2 SLC25A17 SLC27A2 SOD1 TMEM135 TRIM37 XDH
